Paper: PMC11490840
Gene lists read by software from the paper's tables and supplementary files (Rummagene). Names were converted to human gene symbols, whatever the organism studied; row order is not kept.

Column: main.nxml-Table_1-Name
Genes (8): BAX BGLAP GAPDH MMP13 MMP3 TCEAL1 TNFRSF11B TNFSF11
